Paper: PMC2039739
Source: Rummagene, which extracts columns of genes from supplementary tables. Genes are given as human symbols even where the study used another organism, and not in the table's order.

Column: 1477-7827-5-35.nxml--Symbol
Caption: The analysis based on inclusion of leiomyomas as two independent cohorts (**3**)  Differentially expressed genes in leiomyomas compared to keloids/incesional scarsPCP4MYOSINCald1LRP12AMIGO2OCXSORBS1ITGB1BP2KNTC2COL4A1CDC42EP3DDX17TACR2ZNF447DOC1CD97WSB1PNNMATN2NCBP2Macf1BAG2CDKL1MBNL2SulflVAMP3STAT5BRAB23TRA1ACTR2RERETNS1LDB3CUL4BMT1KTFAP2CTNFRSF25BAIAP2TMEM30BCOL4A6PBX1GREB1TRAF5ST5SUMO2ETS2PDE4DIPPGDSCOL5A3PKIAIRF6PTGS1BCL11BERBB3PPLANXA8AQP3FGFR3
Genes (48): FGFR3 BAG2 COL5A3 TNS1 TFAP2C ACTR2 TACR2 CDC42EP3 IRF6 SUMO2 ERBB3 ZSCAN18 PNN MATN2 GREB1 CDC50B PPL COL4A6 WSB1 BCL11B RAB23 AMIGO2 NCBP2 PTGS1 SORBS1 DENND2B LDB3 COL4A1 PKIA TRAF5 BAIAP2 ETS2 VAMP3 PDE4DIP PBX1 CDKL1 ANXA8 MBNL2 ITGB1BP2 AQP3 CUL4B DDX17 RERE TNFRSF25 STAT5B LRP12 PCP4 NDC80
